Paper: PMC6743131
Gene lists read by software from the paper's tables and supplementary files (Rummagene). Names were converted to human gene symbols, whatever the organism studied; row order is not kept.

Column: 12885_2019_Article_6085.nxml--Gene
Caption: abrupt transition areas (Fig. 3a, right) were macrodissected and subjected to NGS using the TST**2**  Variants identified in Classic and Rhabdomyosarcomatous (Rhabdo) GIST componentsKITTP53PDGFRAAPCEGFRMET
Genes (6): MET KIT EGFR APC TP53 PDGFRA
